Paper: PMC8584048
Gene lists read by software from the paper's tables and supplementary files (Rummagene). Names were converted to human gene symbols, whatever the organism studied; row order is not kept.

Column: ijms-22-11806.nxml--Top_Upstream_Regulators_Transcript_Based
Genes (9): ACVR2A, CLOCK, IL1B, MLXIPL, NR5A2, RORC, STAT5B, TNF, XBP1
